Paper: PMC12255687
Source: Rummagene, which extracts columns of genes from supplementary tables. Genes are given as human symbols even where the study used another organism, and not in the table's order.

Column: 41598_2025_11022_MOESM1_ESM.xlsx-data-Gene_Name
Genes (1075): A1BG, A2M, ABCB1, ABI1, ABRACL, ACAN, ACE, ACE2, ACLY, ACO1, ACP1, ACP2, ACP3, ACTA2, ACTB, ACTG1, ACTN1, ACTN4, ACVR1B, ADAM9, ADAMDEC1, ADAMTS1, ADAMTS2, ADAMTS5, ADAMTSL4, ADD3, ADGRG1, ADGRG6, ADGRL1, ADIRF, ADM, ADRM1, AFM, AGA, AGRN, AGT, AHCYL2, AHNAK, AHNAK2, AHSP, AK1, AKAP12, AKR1A1, AKR1B1, AKR7A2, ALB, ALCAM, ALDH1A1, ALDH1L1, ALDOA, ALDOB, ALOX12B, ALPI, AMBP, AMY1A, AMY2A, AMY2B, ANG, ANGPTL2, ANGPTL6, ANPEP, ANTXR1, ANXA11, ANXA2, ANXA3, ANXA4, ANXA5, ANXA6, AP1B1, AP2B1, APCS, APEH, APOA2, APOA4, APOB, APOC1, APOC2, APOC3, APOD, APOE, APOF, APOH, APOL1, APRT, AQP2, ARF1, ARF4, ARG1, ARHGDIA, ARHGDIB, ARPC2, ARPC4-TTLL3, ARSA, ARSB, ART3, ASAH1, ASGR1, ASGR2, ASL, ASPRV1, ASS1, ATOX1, ATP1B1, ATP5F1A, ATP5F1B, ATP6AP2, ATP6V1A, ATP6V1G1, ATRN, AVP, AXL, AZU1, B2M, B3GNT2, B4GALT1, BAMBI, BASP1, BAX, BCAM, BDH2, BID, BKGD, BLMH, BLVRB, BOLA2, BPIFA1, BPNT1, BROX, BSG, BST1, BST2, BTD, BTN2A2, C16orf89, C1QB, C1R, C1RL, C1S, C1orf159, C3, C3AR1, C4A, C4B, C4BPB, C5, C6, C7, C8A, C8B, C8G, C9, CA1, CA12, CA2, CA3, CAB39, CADM1, CADM3, CADM4, CALB1, CALML5, CALR, CANT1, CANX, CAPZA2, CARHSP1, CASP14, CAST, CCDC80, CCN1, CCN2, CCN3, CCN5, CCT8, CD163, CD177, CD248, CD27, CD276, CD300A, CD300LG, CD302, CD320, CD40, CD44, CD46, CD48, CD55, CD58, CD59, CD5L, CD74, CD84, CD9, CD99, CD99L2, CDH1, CDH15, CDH2, CDH3, CDH5, CDH6, CDHR2, CDHR5, CEACAM1, CEACAM6, CEACAM8, CELA2A, CETP, CFD, CFH, CFHR1, CFHR2, CFHR4, CFI, CFL1, CHGA, CHGB, CHI3L1, CHIT1, CHL1, CILP, CKB, CLEC10A, CLEC14A, CLEC4G, CLEC7A, CLIC1, CLMP, CLN5, CLPS, CLTC, CLTRN, CNPY2, CNTFR, CNTN1, COCH, COL12A1, COL15A1, COL18A1, COL1A1, COL1A2, COL3A1, COL4A2, COL5A2, COL5A3, COL6A1, COL6A3, COLEC12, COPB2, CORO1A, CP, CPA1, CPA4, CPB2, CPM, CPN1, CPN2, CPNE3, CPNE5, CPPED1, CPQ, CPVL, CPZ, CRB2, CREB3L3, CREG1, CRELD1, CRHBP, CRIM1, CRISP3, CRISPLD1, CRK, CRKL, CRP, CRYAB, CRYL1, CRYM, CSF1, CSPG4, CST3, CST4, CST6, CSTA, CSTB, CTSA, CTSD, CTSG, CTSH, CTSL, CTSO, CTSS, CUBN, CUTA, CXADR, CXCL12, CYCS, CYRIB, CYSTM1, CYTL1, CZIB, DAG1, DBI, DCD, DCHS1, DCN, DCTN2, DCXR, DDAH1, DDAH2, DDB1, DDC, DDR2, DDT, DECR1, DEFA1, DEFA5, DEFA6, DEFB1, DGCR2, DKK3, DLK2, DLST, DMBT1, DMKN, DNASE1, DPP4, DPP7, DPT, DSC1, DSG1, DSG2, DSP, DSTN, DYNLL1, EEF1A1, EEF1D, EEF1G, EEF2, EFCAB14, EFEMP1, EFNA5, EFNB1, EFNB2, EGF, EHD1, EIF1AY, EIF3B, EIF6, ELANE, ELN, ELOC, EMC10, EMILIN1, EMILIN2, ENDOD1, ENO1, ENOPH1, ENPEP, ENPP2, ENPP4, ENPP6, EPB41L2, EPB41L3, EPCAM, EPDR1, EPHA2, EPHA4, EPHA7, EPHB2, EPHB3, EPHB4, EPHB6, EPS8L2, ERAP1, ESAM, ESD, ETAA1, F10, F12, F13B, F2, F5, FABP1, FABP2, FABP4, FABP5, FABP6, FAM151A, FAM3B, FAM3C, FARSA, FBLN1, FBLN5, FBN2, FBP1, FCAMR, FCER2, FCGBP, FCGR3A, FCN2, FCN3, FETUB, FGA, FGB, FGFBP2, FGFR1, FGFR2, FGFR4, FGL1, FGL2, FITM1, FKBP1A, FLG, FLG2, FLNA, FLNB, FLNC, FLOT1, FLOT2, FN1, FNIP2, FOLR2, FREM2, FRZB, FSTL3, FTL, FUCA1, FUCA2, FURIN, FZD7, FZD8, GAA, GALNS, GAPDH, GBA1, GC, GCHFR, GCSH, GDF10, GDF15, GGACT, GGCT, GINM1, GIP, GLA, GLG1, GLRX, GM2A, GMFB, GMFG, GMPPB, GNA11, GNAS, GNB2, GNG12, GNPDA1, GNPTG, GNS, GOLIM4, GOLM1, GOLM2, GP1BA, GP6, GPC4, GPD1, GPI, GPLD1, GPNMB, GPR180, GPR37L1, GPRC5C, GPX3, GRN, GSDMA, GSR, GSS, GSTM3, GSTP1, GUCA2A, GUCA2B, GUSB, H1-2, H1-3, H1-5, H4C13, HAAO, HABP2, HAL, HARS1, HAVCR2, HBA2, HBB, HBD, HEBP2, HEG1, HEXB, HGFAC, HLA-A, HLA-B, HLA-C, HLA-DRA, HLA-DRB1, HMCN2, HNRNPA2B1, HNRNPM, HNRNPU, HP, HPGD, HPR, HPX, HRNR, HSP90AA1, HSP90AB1, HSP90B1, HSPA1B, HSPA4, HSPA5, HSPA8, HSPB1, HSPG2, HTRA1, HTRA3, HYAL1, HYOU1, ICAM2, ICOSLG, IDH1, IFI30, IFT25, IGF2R, IGFBP1, IGFBP2, IGFBP3, IGFBP4, IGFBP5, IGFBP6, IGFBP7, IGFLR1, IGK, IGL, IGSF8, IL13RA1, IL18, IL18BP, IL1RN, IL6ST, IMPA2, INAFM2, INHBB, IQGAP1, ISG15, ISLR, ITFG1, ITGB1, ITIH1, ITIH2, ITIH3, ITIH4, ITLN1, JAM2, JAM3, JAML, JCHAIN, JUP, KCTD12, KHK, KIAA0319L, KIRREL1, KITLG, KLK1, KLRD1, KNG1, KPRP, KRT1, KRT10, KRT13, KRT14, KRT16, KRT17, KRT19, KRT2, KRT31, KRT33B, KRT34, KRT36, KRT5, KRT6A, KRT6B, KRT6C, KRT7, KRT71, KRT77, KRT78, KRT8, KRT80, KRT85, KRT9, KRTAP16-1, LAIR1, LAMA4, LAMA5, LAMB2, LAMC1, LAMP2, LAMTOR1, LAMTOR5, LAP3, LAYN, LBP, LCN1, LCN15, LCN2, LCP1, LDB3, LDHA, LDHB, LDLR, LEAP2, LGALS3BP, LGALS7, LGALSL, LILRA5, LILRB4, LIPA, LMAN2, LOX, LOXL1, LPA, LRG1, LRP1, LRP2, LRRN4, LSR, LTBP1, LTBP2, LTBP4, LTF, LXN, LY6D, LY6H, LYNX1, LYPLA1, LYVE1, LYZ, MADCAM1, MAL2, MAN1A1, MAN2A1, MANBA, MANSC1, MAP4, MAPK1IP1L, MARCKS, MASP2, MBL2, MDH1, MEP1A, MGAM, MGP, MIA3, MIEN1, MIF, MLEC, MME, MMP2, MMP8, MMP9, MMRN1, MOCS2, MPO, MPZL1, MRC1, MRC2, MSLN, MSN, MST1, MT1E, MT1F, MT1G, MTHFD1, MUC1, MUCL1, MVP, MXRA8, MYBPC1, MYDGF, MYH2, MYH7, MYH9, MYL1, MYL12A, MYL3, MYL6, MYLK, MYOC, MZB1, NAAA, NAGA, NAP1L4, NAPA, NAPSA, NAXE, NBL1, NCAM1, NCAM2, NCCRP1, NCR3LG1, NCSTN, NECTIN1, NECTIN2, NECTIN4, NEDD8-MDP1, NEGR1, NENF, NGFR, NID2, NIT2, NME1-NME2, NME8, NOTCH2, NOTCH3, NPC1, NPC2, NPTN, NQO2, NRXN1, NUCB1, NUCB2, NUDT1, NUDT5, NUTF2, OAF, OGFOD3, OGN, OLFM4, OPCML, ORM1, ORM2, OSCAR, OSMR, PABPC1, PACSIN2, PAM, PAPPA2, PARK7, PBLD, PCBD1, PCBP1, PCDHGC3, PCK1, PCOLCE, PCOLCE2, PCSK1N, PDCD6, PDCD6IP, PDGFRB, PDIA4, PDLIM1, PDLIM3, PDLIM7, PEBP1, PEBP4, PEDS1-UBE2V1, PENK, PFN1, PGAM1, PGC, PGD, PGK1, PGLS, PGLYRP1, PGLYRP2, PGM1, PGM2, PGRMC1, PHPT1, PI15, PI16, PI3, PIGR, PIK3IP1, PILRA, PIP, PITHD1, PKLR, PKM, PKP1, PLA2G15, PLAUR, PLBD1, PLBD2, PLD3, PLEC, PLG, PLTP, PNP, PODXL, POF1B, PON1, POSTN, PPIB, PPT1, PPT2, PRADC1, PRB4, PRCP, PRDX2, PRDX3, PRDX5, PRDX6, PRELP, PRG2, PRG4, PRH1, PRKAR2A, PRNP, PROCR, PROM1, PROM2, PROS1, PROZ, PRR4, PRSS2, PRSS3, PRSS8, PRTN3, PSMA4, PSMA7, PSMB3, PSMB5, PSMB6, PSME1, PTGR1, PTK7, PTMA, PTMS, PTPA, PTPRD, PTPRG, PTPRJ, PTPRS, PTTG1IP, PUDP, PVR, PXDN, PYGL, QPCT, QPRT, QSOX1, RAB10, RAB1A, RAB2A, RAB5C, RAB7A, RAC1, RAN, RAP1B, RARRES1, RARRES2, RBP1, RBP2, RBP4, RBP5, RDX, REG1B, RELT, RETN, RIDA, RNASE1, RNASE2, RNASE3, RNASE4, RNASE6, RNF149, RNPEP, ROBO4, ROR1, ROR2, RPL12, RPL29, RPL8, RPLP2, RPS13, RPS28, RPS3, RTN4, RTN4R, RTN4RL2, RWDD1, S100A1, S100A11, S100A14, S100A7, S100A8, S100A9, S100P, SAA1, SAA2, SBSN, SCARB2, SCARF2, SCGB1A1, SCNN1G, SCPEP1, SCUBE1, SCUBE2, SDC1, SDCBP, SDF4, SECTM1, SEL1L, SELENBP1, SELENOP, SEPTIN9, SERPINA1, SERPINA12, SERPINA4, SERPINA5, SERPINB1, SERPINB12, SERPINB3, SERPINB6, SERPINC1, SERPIND1, SERPINF2, SERPING1, SERPINI1, SFTPB, SGCE, SGSH, SH3BGRL, SH3BGRL3, SH3GL3, SHBG, SHISA5, SHMT1, SIAE, SIGLEC14, SIRPA, SIRPB1, SLC12A1, SLC12A3, SLC25A24, SLC38A10, SLC39A14, SLC3A2, SLC44A2, SLC44A4, SLC5A10, SLC5A12, SLPI, SLURP1, SLURP2, SMIM5, SMPD1, SMPDL3A, SMR3B, SNAP23, SNCG, SNRPD3, SNX18, SNX33, SNX9, SOD1, SORD, SORL1, SPARCL1, SPINK5, SPINK7, SPINT1, SPINT2, SPOCK1, SPON2, SPP1, SPP2, SPPL2A, SPRR2E, SPRYD4, SPTAN1, SPTSSB, SRGN, SRI, SRL, SRPX, ST3GAL6, ST6GAL2, STX7, SULF2, SUMO3, SUSD2, SYPL1, SZT2, TACSTD2, TBCA, TCN2, TF, TFF1, TFF2, TFF3, TFPI, TGFBI, TGFBR2, TGFBR3, TGM5, TGOLN2, THBS1, THBS4, THY1, TINAG, TINAGL1, TLN1, TMBIM1, TMED3, TMED7-TICAM2, TMEM106B, TMEM59, TMSB10, TMSB4X, TNFRSF11A, TNFRSF12A, TNFRSF14, TNFRSF1A, TNFRSF1B, TNNC1, TNXB, TOLLIP, TPD52L2, TPI1, TPM1, TPM2, TPM3, TPP1, TRHDE, TRIM29, TSLIG1, TSPAN1, TSTD1, TTN, TTR, TUBA4A, TUBB4B, TWSG1, TXN, UCHL1, UFM1, UMOD, UQCC4, URM1, VASN, VAT1, VCAM1, VCAN, VCP, VGF, VIM, VMO1, VNN1, VPS37B, VSIG2, VSIG4, VTCN1, VTN, VWF, WDR1, WFDC2, XPNPEP2, XRCC5, XYLT1, YIPF3, YWHAB, YWHAE, YWHAG, YWHAZ, ZG16B

Column: 41598_2025_11022_MOESM1_ESM.xlsx-data-PG_Genes
Genes (778): A2M, ABRACL, ACAN, ACE, ACP2, ACP3, ACTA2, ACTG1, ACTN1, ACTN4, ACVR1B, ADAM9, ADAMDEC1, ADAMTS2, ADAMTS5, ADAMTSL4, ADD3, ADGRG6, ADM, AFM, AGA, AGRN, AHCYL2, AHNAK, AHNAK2, AKAP12, ALB, ALCAM, ALDOB, ALOX12B, ALPI, AMBP, AMY2B, ANGPTL2, ANGPTL6, ANXA11, ANXA3, AP1B1, APEH, APOA2, APOA4, APOB, APOC1, APOC2, APOC3, APOD, APOE, APOF, APRT, AQP2, ARF4, ARG1, ARHGDIB, ARPC2, ARSB, ART3, ASAH1, ASGR1, ASGR2, ASL, ASPRV1, ASS1, ATOX1, ATP1B1, ATP6V1A, ATP6V1G1, ATRN, AVP, AXL, AZU1, B2M, B3GNT2, B4GALT1, BASP1, BAX, BDH2, BID, BLMH, BOLA2, BPIFA1, BROX, BSG, BST1, BTD, C16orf89, C1QB, C1RL, C1S, C1orf159, C3, C4A, C4B, C4BPB, C5, C6, C7, C8A, C8G, C9, CA12, CAB39, CADM1, CADM3, CADM4, CALB1, CALML5, CANT1, CANX, CARHSP1, CASP14, CCN1, CCN2, CCN3, CCN5, CD163, CD27, CD300A, CD300LG, CD302, CD320, CD46, CD48, CD55, CD5L, CD74, CD84, CD99, CD99L2, CDH15, CDH2, CDH3, CDH6, CDHR2, CEACAM1, CEACAM6, CEACAM8, CFH, CFHR1, CFHR2, CFHR4, CFI, CHGA, CHGB, CHI3L1, CHIT1, CILP, CLEC10A, CLEC14A, CLEC7A, CLMP, CLN5, CLPS, CLTC, CLTRN, CNTFR, CNTN1, COCH, COL12A1, COL15A1, COL18A1, COL1A1, COL1A2, COL3A1, COL4A2, COL5A2, COL5A3, COL6A1, COL6A3, COLEC12, COPB2, CORO1A, CPA1, CPA4, CPB2, CPM, CPN1, CPN2, CPNE3, CPPED1, CPQ, CPVL, CPZ, CRB2, CREB3L3, CREG1, CRELD1, CRHBP, CRIM1, CRISP3, CRISPLD1, CRK, CRKL, CRP, CRYM, CSF1, CSPG4, CST4, CST6, CSTA, CSTB, CTSG, CTSH, CTSO, CTSS, CUBN, CUTA, CXADR, CXCL12, CYCS, CYRIB, CYSTM1, CYTL1, CZIB, DAG1, DBI, DCD, DCHS1, DCN, DCXR, DDAH1, DDC, DDT, DECR1, DEFA1, DEFA5, DEFA6, DEFB1, DGCR2, DKK3, DLK2, DLST, DMBT1, DMKN, DNASE1, DPP4, DPP7, DPT, DSC1, DSG1, DSG2, DSP, EEF1G, EEF2, EFNA5, EFNB1, EFNB2, EGF, EIF6, ELN, ELOC, EMC10, EMILIN1, EMILIN2, ENDOD1, ENOPH1, ENPP2, ENPP4, ENPP6, EPB41L2, EPCAM, EPHA2, EPHA4, EPHA7, EPHB3, EPHB6, EPS8L2, ERAP1, ESAM, ESD, ETAA1, F10, F13B, F2, F5, FABP1, FABP2, FABP4, FABP5, FABP6, FAM151A, FAM3B, FAM3C, FBLN1, FBLN5, FBP1, FCAMR, FCER2, FCGBP, FCGR3A, FCN2, FETUB, FGA, FGFBP2, FGFR1, FGFR2, FGL1, FKBP1A, FLG2, FLNA, FLNB, FLNC, FLOT2, FN1, FNIP2, FREM2, FRZB, FSTL3, FTL, FUCA1, FUCA2, FURIN, FZD8, GAA, GC, GDF15, GGACT, GIP, GLG1, GLRX, GM2A, GMFB, GMPPB, GNB2, GNG12, GNPDA1, GNPTG, GOLIM4, GP1BA, GP6, GPC4, GPLD1, GPR180, GPR37L1, GPRC5C, GPX3, GRN, GSDMA, GSTM3, GUCA2A, GUCA2B, GUSB, H1-2, H1-3, H1-5, HAAO, HABP2, HAL, HAVCR2, HBA2, HBB, HBD, HEBP2, HEG1, HEXB, HGFAC, HLA-A, HLA-B, HLA-C, HLA-DRA, HLA-DRB1, HMCN2, HNRNPA2B1, HP, HPGD, HPR, HPX, HRNR, HSP90AB1, HSPG2, HTRA1, HTRA3, ICOSLG, IFI30, IFT25, IGFBP1, IGFBP2, IGFBP4, IGFBP5, IGFBP6, IGFBP7, IGFLR1, IGK, IGL, IGSF8, IL1RN, IL6ST, IMPA2, INAFM2, INHBB, IQGAP1, ISG15, ITFG1, ITGB1, ITIH1, ITIH2, ITIH3, ITIH4, ITLN1, JAM2, JAM3, JCHAIN, JUP, KHK, KIRREL1, KITLG, KNG1, KPRP, KRT1, KRT10, KRT13, KRT14, KRT16, KRT17, KRT19, KRT2, KRT31, KRT33B, KRT34, KRT36, KRT5, KRT6B, KRT6C, KRT7, KRT71, KRT77, KRT78, KRT8, KRT80, KRT85, KRT9, KRTAP16-1, LAIR1, LAMA5, LAMB2, LAMC1, LAMTOR1, LAMTOR5, LAYN, LBP, LCN1, LCN15, LDB3, LDHB, LDLR, LEAP2, LGALS3BP, LGALS7, LGALSL, LILRA5, LILRB4, LMAN2, LOX, LOXL1, LPA, LRG1, LRP1, LRRN4, LSR, LTBP1, LTBP2, LTBP4, LXN, LY6D, LY6H, LYNX1, LYZ, MADCAM1, MAL2, MAN1A1, MAN2A1, MANSC1, MAP4, MAPK1IP1L, MARCKS, MASP2, MBL2, MEP1A, MGAM, MGP, MIA3, MIEN1, MIF, MLEC, MME, MMP2, MMP8, MMP9, MMRN1, MOCS2, MPO, MRC2, MSLN, MT1E, MT1F, MT1G, MUCL1, MVP, MXRA8, MYBPC1, MYDGF, MYH2, MYH7, MYH9, MYL1, MYL3, MYL6, MZB1, NAAA, NAGA, NAPA, NAPSA, NBL1, NCAM1, NCAM2, NCCRP1, NCR3LG1, NEGR1, NENF, NGFR, NID2, NME1-NME2, NOTCH2, NOTCH3, NPTN, NQO2, NUCB2, NUDT1, NUDT5, NUTF2, OAF, OGFOD3, OLFM4, OPCML, ORM2, OSCAR, OSMR, PACSIN2, PAM, PAPPA2, PCBP1, PCDHGC3, PCK1, PCOLCE, PCSK1N, PDGFRB, PDLIM3, PDLIM7, PENK, PFN1, PGC, PGD, PGLYRP1, PGLYRP2, PGM2, PGRMC1, PI15, PI16, PI3, PIGR, PIK3IP1, PILRA, PIP, PITHD1, PKP1, PLA2G15, PLAUR, PLBD1, PLBD2, PLD3, PLEC, PLG, PLTP, POF1B, PON1, POSTN, PPT1, PRADC1, PRB4, PRCP, PRDX3, PRELP, PRG2, PRG4, PROCR, PROM2, PROZ, PRR4, PRSS3, PRSS8, PRTN3, PSMA4, PSMB3, PSMB5, PSMB6, PTGR1, PTMS, PTPA, PTPRG, PTPRJ, PTPRS, PTTG1IP, PUDP, PXDN, PYGL, QPCT, QPRT, QSOX1, RAB10, RAB2A, RAB5C, RAB7A, RAC1, RAN, RAP1B, RARRES1, RARRES2, RBP1, RBP2, RBP4, RBP5, RDX, REG1B, RELT, RETN, RIDA, RNASE6, RNF149, RNPEP, ROBO4, ROR1, ROR2, RPL12, RPL29, RPL8, RPLP2, RPS13, RPS28, RTN4, RTN4R, RTN4RL2, RWDD1, S100A1, S100A14, S100A7, S100A8, S100A9, S100P, SAA1, SAA2, SBSN, SCARB2, SCARF2, SCGB1A1, SCNN1G, SCPEP1, SCUBE1, SDC1, SDCBP, SDF4, SECTM1, SEL1L, SELENOP, SERPINA1, SERPINA12, SERPINA5, SERPINB12, SERPINB3, SERPINB6, SERPIND1, SERPINF2, SERPINI1, SFTPB, SGSH, SH3GL3, SHBG, SHISA5, SIAE, SIGLEC14, SIRPA, SIRPB1, SLC12A1, SLC12A3, SLC38A10, SLC39A14, SLC44A2, SLC5A10, SLC5A12, SLPI, SLURP1, SLURP2, SMIM5, SMPDL3A, SMR3B, SNAP23, SNCG, SNRPD3, SNX18, SNX33, SOD1, SORL1, SPARCL1, SPINK5, SPINK7, SPINT1, SPINT2, SPOCK1, SPON2, SPP2, SPPL2A, SPRYD4, SPTSSB, SRGN, SRI, SRL, ST3GAL6, ST6GAL2, STX7, SULF2, SUSD2, SZT2, TACSTD2, TBCA, TCN2, TF, TFF1, TFF2, TFF3, TFPI, TGFBR2, TGFBR3, TGM5, TGOLN2, THBS1, THBS4, TINAG, TINAGL1, TLN1, TMEM106B, TMEM59, TMSB10, TMSB4X, TNFRSF11A, TNFRSF12A, TNFRSF14, TNFRSF1A, TNFRSF1B, TNNC1, TNXB, TPM2, TRHDE, TSLIG1, TSPAN1, TSTD1, TTN, TUBA4A, TWSG1, TXN, UFM1, UMOD, URM1, VASN, VAT1, VCP, VGF, VMO1, VNN1, VPS37B, VSIG2, VSIG4, VTCN1, VTN, VWF, WFDC2, XPNPEP2, XRCC5, XYLT1, YWHAG, YWHAZ
